Gene lists read by software from the paper's tables and supplementary files (Rummagene). Names were converted to human gene symbols, whatever the organism studied; row order is not kept.

Genes (1451): AADAT, AASDH, ABCA1, ABCA9, ABCB6, ABCC2, ACAT1, ACAT2, ACER2, ACHE, ACKR2, ACOT4, ACSL5, ACTA2, ACTB, ADAMTS7, ADAMTSL2, ADAP2, ADCY5, ADD3, ADGB, ADGRA1, ADGRA3, ADGRB3, ADGRE5, ADGRF5, ADGRG2, ADGRV1, ADH1C, ADRA2A, AFAP1L2, AFF1, AHNAK, AHR, AIF1, AIFM2, AJAP1, AJM1, AK1, AKAP5, AKR1B1, AKR1B10, AKR1B15, AKR1C2, AKR1C3, AKR1C4, AKR7A3, ALDH1A3, ALG3, ALKAL1, ALMS1, ALOX12B, ALOX15B, ALOXE3, ALPI, ALPK3, AMBP, AMER2, AMY2A, ANGPTL3, ANK1, ANK2, ANKRD12, ANKRD18A, ANKRD18B, ANKRD30BL, ANKRD36C, ANKRD44, ANKRD65, ANLN, ANO3, AOX1, APBB1IP, APCDD1, APLP1, APOA1, APOC1, APOC2, APOD, APOE, AQP2, AQP3, AQP7, ARB2A, ARC, ARFGEF3, ARHGAP10, ARHGAP32, ARHGAP40, ARHGAP42, ARHGEF10, ARHGEF12, ARHGEF28, ARHGEF3, ARL11, ARPP21, ARSL, ART3, ARTN, ARVCF, AS3MT, ASGR2, ASH1L, ASPG, ASPHD1, ASPM, ASTN1, ATF3, ATG2B, ATOH8, ATP11A, ATP13A5, ATP1A2, ATP1B3, ATP5MC3, ATP5MK, ATP8A1, ATP9A, ATRX, AURKB, AVPI1, AVPR1B, AXDND1, AZGP1, B3GAT1, B4GALNT2, B4GALT6, BAG3, BARD1, BARX1, BATF, BATF3, BAZ2B, BBOX1, BCAS1, BCHE, BCO1, BDKRB1, BDNF, BEGAIN, BEND7, BEST1, BHLHA15, BICC1, BLOC1S3, BMP2, BMPR1B, BOLA2B, BPIFB1, BRCA2, BRINP2, BRWD3, BST1, BTBD18, BTBD19, BTBD8, BTK, BTNL9, C1QC, C1orf122, C2CD4A, C2CD4B, C2CD4C, C2orf72, C3AR1, C4BPA, C4BPB, C4orf17, C6, C8A, C8B, C8G, C8orf74, C9orf153, CA4, CA9, CACHD1, CACNA1F, CACNA2D4, CALB1, CALB2, CALCRL, CALD1, CALN1, CAMK1G, CAPN13, CAPN9, CARD9, CARNS1, CASP4, CASR, CATSPER1, CATSPERE, CBR1, CCDC167, CCDC33, CCDC38, CCDC80, CCDC85B, CCDC88B, CCL14, CCL15, CCL2, CCL22, CCL28, CCL8, CCN2, CCNA1, CCP110, CD14, CD163, CD276, CD33, CD34, CD4, CD59, CDC20, CDC45, CDC6, CDCA3, CDCA7, CDH2, CDH23, CDH6, CDK1, CDK17, CDK6, CDKL1, CDKN1C, CDX2, CEACAM19, CEACAM20, CEACAM7, CEL, CELA2A, CELA2B, CELA3B, CELSR2, CENPA, CENPE, CEP295NL, CEP55, CFAP99, CFD, CGNL1, CHCHD10, CHD3, CHN2, CHPF, CHST13, CHST3, CHST7, CHST8, CHSY3, CKMT1A, CKMT2, CKS1B, CLCNKB, CLDN10, CLDN15, CLDN16, CLDN9, CLEC17A, CLGN, CLIC5, CLTCL1, CLTRN, CMTM7, CNNM1, CNR1, CNTN4, CNTNAP2, CNTNAP5, COL14A1, COL18A1, COL4A6, COL9A2, COLGALT2, COPE, COPZ2, CORO2B, CORO6, COTL1, COX5A, COX6A1, COX6B1, COX6C, COX8A, COXFA4, COXFA4L3, CPA1, CPA2, CPB1, CPD, CPEB2, CPEB4, CPLANE1, CPNE4, CPNE8, CPVL, CRACR2A, CREB3L1, CREB3L3, CREBBP, CRIP2, CRISP3, CRLF2, CSF1, CSRNP1, CST1, CST2, CST6, CTF1, CTLA4, CTRB1, CTRB2, CTRC, CTSE, CTSL, CTTNBP2, CTXND1, CX3CR1, CXCL1, CXCL2, CXCL3, CXCL6, CXCL8, CXXC4, CYB5R2, CYBB, CYBRD1, CYP17A1, CYP19A1, CYP1B1, CYP26B1, CYP27A1, CYP2A13, CYP2C19, CYP2C8, CYP2C9, CYP2S1, CYP3A7, CYP4A11, CYP4A22, CYP4F2, CYP8B1, CYS1, CYTL1, DAAM1, DACT2, DAPK1, DBN1, DCAF12L1, DCHS2, DCN, DEPDC1, DEPDC1B, DERL3, DESI1, DGKB, DIAPH3, DIXDC1, DLEC1, DLEU7, DMKN, DMRTA1, DNAH5, DNAH9, DNAI3, DNAJB9, DNAJC6, DNASE1, DNLZ, DOC2B, DOCK9, DOK3, DPF3, DPP4, DPY19L4, DSCAML1, DSEL, DUSP16, DUSP4, DYNC1I1, DYNLT3, DZIP1, EAF2, EBF1, EBF4, EBP, ECM1, EDAR, EDN1, EEF1A2, EFEMP2, EGF, EHD2, EHF, ELAPOR1, ELF5, ELL3, ELOVL5, EMC1, EMX2, ENC1, ENO1, ENO2, ENPP2, ENTPD3, ENTREP1, EPB41L2, EPHA2, EPHA7, EPHB6, EPHX3, EPPK1, ERBB3, ERC1, ERF, ERVW-1, ESPL1, ESPN, ESRRG, ETV2, EVC, EVPLL, EYS, F12, F2, F3, FABP3, FABP5, FADS1, FADS2, FAM110B, FAM162A, FAM169A, FAM171B, FAM20A, FAM217A, FAM221B, FAM3C, FAM86B2, FAM89A, FAR2, FBXO17, FBXO21, FCER1G, FCGR1A, FCGRT, FER1L6, FFAR4, FGF12, FGF13, FGFR1, FHIP1A, FIBCD1, FICD, FJX1, FKBP11, FLRT2, FLRT3, FMO1, FMO2, FMO3, FN1, FNDC10, FNDC4, FOLH1, FOLR1, FOSB, FOSL2, FOXA3, FOXB1, FOXC1, FOXC2, FOXJ1, FOXL1, FOXP2, FOXQ1, FRAS1, FREM1, FREM2, FRS2, FSCN1, FSCN3, FST, FSTL4, FUOM, FZD2, FZD3, GABRA5, GABRP, GADD45G, GAL3ST1, GAL3ST2, GAL3ST4, GALNT14, GALNT4, GAPDH, GAS2, GATA4, GATA5, GATM, GBGT1, GCAT, GCC2, GEM, GGCT, GGH, GIMD1, GINS3, GJA1, GJC2, GLDN, GLI2, GLIS3, GLUD2, GLYATL2, GOLGA8O, GPC3, GPC4, GPC6, GPIHBP1, GPR155, GPR157, GPR34, GPR82, GPR84, GPRC5A, GPRC5B, GPRIN3, GPT2, GPX1, GPX3, GRAMD1C, GRAMD2A, GRB14, GRIA3, GRIN2D, GRIP1, GRM3, GRM5, GRM8, GSG1L, GTSE1, GUCA2A, GUCY1A2, GUCY2C, H2BC9, H4C11, HACD1, HAMP, HAP1, HAVCR1, HCK, HCN1, HDGFL3, HECW1, HIGD1A, HIPK2, HIPK3, HIVEP1, HIVEP2, HJURP, HLA-DQA1, HMCN1, HMCN2, HMGB3, HMGCR, HMMR, HMOX1, HMOX2, HMX2, HMX3, HOXB2, HOXB3, HPGDS, HPX, HR, HRCT1, HRK, HS3ST2, HS6ST2, HSPA12A, HSPA13, HSPA5, HTR1D, HTR2B, HTRA1, HUNK, HYAL1, HYAL4, IBSP, ID1, ID4, IDH1, IDH2, IFFO2, IFI27, IFI30, IFI6, IFIT1, IFNE, IGF2BP3, IGFALS, IGFBP6, IGSF21, IGSF5, IGSF6, IKZF2, IL17RD, IL1RAPL2, IL6ST, IMPA2, IMPDH1, INKA1, INSC, INSIG1, IQCE, IQCN, IQGAP3, IQSEC3, IRAK1BP1, IRX5, ISG15, ISG20, ISL1, ISYNA1, ITGA11, ITGB2, ITGB4, ITIH6, ITM2C, ITPKA, ITPR2, ITPRID1, JAG1, JDP2, JPH1, JUN, JUND, KANK2, KANSL1L, KAT2B, KBTBD11, KCNC4, KCNH8, KCNIP3, KCNJ12, KCNJ3, KCNJ5, KCNK13, KCNK15, KCNMA1, KCNMB4, KCNN4, KCNQ3, KCNS1, KCTD8, KDM6B, KIAA1549L, KIAA1614, KIAA1755, KIF13B, KIF18B, KIF26B, KIF3C, KIFAP3, KLC3, KLF10, KLF4, KLHDC8A, KLHL11, KLHL35, KLK11, KLK12, KLK13, KLK8, KMT2A, KNG1, KPNA7, KRABD1, KRT6A, KRT78, KRT86, L3HYPDH, LAMB4, LAMP3, LANCL3, LAT2, LCA5, LDHB, LEAP2, LGALS1, LGALS9, LGR5, LHFPL2, LIFR, LILRA2, LILRB1, LILRB4, LIPG, LIPH, LIPT2, LNPK, LOXL1, LOXL3, LOXL4, LPA, LPAR3, LPAR5, LPAR6, LPIN1, LPIN2, LRATD1, LRFN5, LRP1B, LRP3, LRP8, LRRC2, LRRC25, LRRC36, LRRN3, LRRTM2, LSMEM2, LSS, LTBP1, LTBP2, LY75-CD302, LY96, LYL1, LYPD1, LYPD2, LYPD3, LYZ, MAB21L3, MAD2L2, MADCAM1, MAGED4B, MAGI1, MAMDC2, MANF, MAP1B, MAP2K6, MAP3K4, MAP7D2, MAPK11, MAPK12, MAPK8IP2, MARCHF1, MARCO, MARK1, MASP1, MAST4, MATN2, MBOAT2, MBOAT4, MCF2, MCUB, MCUR1, ME1, MECOM, MEI4, MEIS1, MEIS2, MELTF, MFSD2A, MGAM2, MGST2, MICAL3, MID1, MIF, MILR1, MLF1, MLIP, MMP3, MMP7, MND1, MOCOS, MOCS1, MOGAT1, MPC1, MPHOSPH10, MPV17L, MPV17L2, MRAS, MROH2A, MS4A3, MS4A6A, MSMO1, MSRB1, MT1G, MTFP1, MTMR2, MTSS1, MTUS2, MUC15, MUC16, MUC6, MVD, MYADM, MYB, MYBL2, MYDGF, MYH1, MYH14, MYL9, MYO1B, MZT2B, N4BP3, NAB1, NACAD, NAGS, NAT8, NBPF12, NBPF14, NBPF15, NBPF19, NBPF20, NCAN, NCAPH, NCF1, NCKAP5, NCOA2, NCOA3, NCOA7, NDUFA1, NDUFA12, NEB, NEBL, NEDD9, NEFH, NEGR1, NEK2, NES, NET1, NETO2, NEU4, NFAT5, NFIA, NFIX, NFKB2, NFKBIA, NHERF2, NHSL1, NICOL1, NID1, NKPD1, NKX3-1, NLGN1, NLRC4, NLRP9, NOTCH3, NPC2, NPIPB9, NPL, NQO2, NR1D2, NR1I2, NR3C2, NR4A1, NR4A2, NRCAM, NRG1, NRG2, NRGN, NTN4, NUCB2, NUDT19, NUDT4, NUPR1, NUTM1, NXN, ODAM, ODC1, OGDHL, OLFM4, OLFML3, ONECUT3, OR2L13, OSGIN1, OTC, OTOG, OTUD3, OTX1, P2RY12, P2RY13, P2RY2, PACSIN1, PALD1, PALLD, PALM2AKAP2, PAQR8, PARD3B, PAX2, PAX8, PBK, PCDH17, PCDH20, PCDH7, PCDH9, PCDHGB4, PCP4, PCSK1, PCSK1N, PCSK9, PDE10A, PDE1A, PDE1C, PDE3A, PDE6B, PDGFC, PDLIM1, PDLIM4, PDP1, PEAR1, PEPD, PER2, PFN2, PGA3, PGAP1, PGC, PGGHG, PHACTR1, PHLPP1, PHYHIPL, PI3, PIK3C2G, PIK3CA, PIP4P2, PIP5K1B, PKM, PLA2G10, PLA2G1B, PLA2G2F, PLA2G3, PLAC9, PLAT, PLAU, PLCB1, PLCB4, PLCE1, PLCH1, PLCXD1, PLD1, PLEKHA4, PLEKHG5, PLEKHG7, PLEKHJ1, PLEKHN1, PLEKHO1, PLIN1, PLIN2, PLOD2, PLPPR1, PLPPR4, PLXNB3, PML, PMP2, PNLIPRP1, PNPLA1, PNPLA3, PODXL2, POF1B, POMK, PON3, POPDC1, POU2F3, POU3F4, POU6F2, PPIB, PPP1R10, PPP1R12B, PPP1R14C, PPP1R14D, PPP1R1B, PPP1R3G, PPP2R1B, PPP2R2C, PRAF2, PRAM1, PRAP1, PRDM16, PRDM5, PRDM8, PRICKLE1, PRKACB, PRKCI, PRKG1, PRLHR, PROCR, PRR18, PRSS1, PRSS41, PRTG, PRX, PRXL2A, PSAPL1, PSAT1, PSMD14, PTAFR, PTBP3, PTCH2, PTGER3, PTGS1, PTH2R, PTK7, PTN, PTPN13, PTPRR, PTPRT, PTPRU, PWWP3B, PYCARD, PYCR1, PYCR3, PYGL, QPCTL, QSOX1, RAB37, RAB3IL1, RAB42, RALA, RALGAPA2, RALGDS, RALGPS2, RAMP1, RAP1GAP, RAPGEF5, RARG, RARRES1, RARRES2, RASA4, RASA4B, RASAL1, RASEF, RASGEF1A, RASGEF1B, RASL11A, RASSF10, RASSF4, RASSF9, RBM24, RBMS2, RC3H1, RDH10, RDH12, RDH16, REEP6, REL, RELL2, RELN, REM2, REPS2, RERG, RETN, REV3L, RFTN2, RGPD6, RGR, RGS10, RGS16, RHEX, RHOB, RHOV, RIPK3, RNASE1, RNASE2, RNF122, RNF150, RNF43, ROBO1, ROM1, ROR1, RPL17-C18orf32, RPS17, RPS26, RPS6KA5, RRAD, RREB1, RRM2, RTL8B, RTN1, RTN4RL2, RUMY1, S100A16, S100A4, SACK1A, SACS, SALL1, SAMD13, SAMD5, SAMM50, SCD5, SCGB2A1, SCGB3A1, SCHIP1, SCN1B, SCN2A, SCN2B, SCNN1A, SCNN1B, SCUBE3, SDF2L1, SDR16C5, SEC61G, SECISBP2L, SELENOM, SEMA3B, SEMA3C, SEMA3E, SEMA4G, SEMA5A, SERPINA10, SERPINA3, SERPINA5, SERPINA7, SERPINE2, SERPINE3, SERPINF1, SERTAD1, SERTAD4, SETBP1, SFN, SGK2, SGMS2, SHANK2, SHISA2, SHISA4, SHMT2, SHOX2, SIGLEC8, SIGLEC9, SIK1, SIL1, SIRT1, SKIL, SLAIN1, SLC10A1, SLC10A2, SLC12A8, SLC13A1, SLC13A4, SLC15A3, SLC16A1, SLC16A13, SLC16A14, SLC1A4, SLC1A7, SLC22A10, SLC22A9, SLC23A1, SLC25A42, SLC25A48, SLC26A3, SLC26A4, SLC27A2, SLC27A4, SLC28A2, SLC29A4, SLC2A5, SLC2A6, SLC30A2, SLC35F2, SLC38A11, SLC39A8, SLC45A3, SLC4A4, SLC51A, SLC60A1, SLC67A2, SLC6A1, SLC6A14, SLC6A15, SLC6A3, SLC7A9, SLC9A2, SLC9A4, SLC9B2, SLC9C2, SLCO1B3, SLCO4C1, SLF1, SLFNL1, SLX1B, SMAD6, SMAD9, SMCHD1, SMCO2, SNAP25, SNCG, SNED1, SOD3, SORBS1, SORBS2, SOSTDC1, SOWAHD, SOX13, SOX17, SOX21, SOX8, SOX9, SP4, SPATA31G1, SPATC1L, SPC24, SPDEF, SPECC1, SPECC1L, SPI1, SPINK9, SPIRE1, SPIRE2, SPMIP6, SPON1, SPP1, SPRR1A, SPRR1B, SPRR3, SPTSSB, SQLE, SRGAP2B, SRGAP2C, SRL, SRPX2, SRXN1, SSTR1, ST3GAL5, ST3GAL6, ST6GAL1, ST6GAL2, ST6GALNAC4, ST8SIA3, STAB1, STAC, STEAP1, STEAP3, STEAP4, STK32A, STMND1, STOML1, STOX2, STRIP2, STXBP6, SULF2, SULT4A1, SVIL, SYCE1L, SYCE2, SYCP2L, SYNDIG1, SYNE1, SYT12, SYT17, SYT6, SYTL2, SYTL5, TACC1, TACSTD2, TAFA4, TAL1, TCF7, TCHP, TCN1, TCN2, TDRD12, TEAD2, TENM1, TENT5A, TENT5B, TENT5C, TESC, TEX11, TEX26, TEX35, TFDP2, TFF1, TFF2, TFF3, TFR2, TGFB1I1, TGFB2, TGFBI, TGFBR3, TGM3, THEM5, THRB, THSD4, TIGD3, TIMM17A, TIMP4, TINAG, TIPARP, TIPE2, TKT, TLE2, TLL2, TMC2, TMED3, TMEM119, TMEM121B, TMEM132A, TMEM139, TMEM150B, TMEM151A, TMEM171, TMEM178A, TMEM255B, TMEM273, TMEM61, TMEM86A, TMEM88, TMIE, TMIGD3, TMPRSS3, TMPRSS6, TMSB10, TNF, TNFAIP3, TNFAIP8, TNFRSF11B, TNFRSF8, TNFSF13B, TNS1, TOMM40, TOMM40L, TOP2A, TPPP3, TPRG1L, TPST2, TPX2, TRABD2B, TREH, TREM2, TREML1, TRHDE, TRIB1, TRIB3, TRIM16, TRIM2, TRIM31, TRIM36, TRIM46, TRIM63, TRIM9, TRNP1, TROAP, TRPV2, TRPV4, TRPV6, TSKU, TSLP, TSPAN18, TSPAN5, TSPAN7, TSPO, TSPOAP1, TSSK4, TTBK2, TTC3, TTC7B, TTC9, TUBA4A, TUBAL3, TUBG1, TULP2, TULP4, TXK, TXN, TXNDC16, TYMP, TYRO3, TYROBP, TYW1B, UBD, UBE2T, UBR1, UCHL1, UCHL3, UGT1A5, UGT1A6, UGT2B11, UGT2B28, UNC13A, UNC5B, UNC93A, UQCC5, USP13, USP53, USP9X, VCAN, VDR, VENTX, VEPH1, VGLL1, VIL1, VN1R1, VNN1, VNN2, VPS8, VSIG1, VSIG2, VSIG4, VWA2, WDFY3, WDFY4, WDR17, WDR7, WDR72, WDR77, WEE1, WFS1, WIPF3, WIPI1, WNK2, WNT4, WNT7B, WTIP, WWC2, XK, XKRX, XRN1, ZBED2, ZBED6, ZC3H12A, ZCWPW2, ZFHX4, ZFP36L2, ZIC1, ZNF331, ZNF33B, ZNF354C, ZNF385C, ZNF404, ZNF440, ZNF460, ZNF467, ZNF487, ZNF583, ZNF608, ZNF703, ZNF704, ZNF711, ZNF774, ZNF793, ZNF85, ZSWIM4, ZSWIM5, ZSWIM9, ZYX
Column: HEP-73-247-s010.xlsx-GBD_vs_CBD_Tissue_DGE-Gene_name
Caption: hormonal markers could be detected in PancD samples (i.e., pancreatic polypeptide, somatostatin; Supporting File **S1**)  File S1  Click here for additional data file

Genes (2086): A2M, A4GNT, ABCA3, ABCA7, ABCB5, ABCC1, ABCC10, ABCC3, ABHD12B, ABHD14A, ABHD14B, ABHD2, ABO, ABTB1, ABTB3, ACACA, ACADM, ACAP3, ACBD7, ACE2, ACIN1, ACLY, ACMSD, ACOT11, ACOT13, ACOT2, ACSM1, ACSM3, ACSS2, ACTBL2, ACVR1C, ACVRL1, ACY3, ADAM15, ADAMTS12, ADAMTS20, ADAMTS7, ADAMTSL3, ADAP1, ADARB2, ADCY6, ADGRG6, ADGRL3, ADH1A, ADH1C, ADH6, ADIPOQ, ADIRF, ADPRM, ADRA2B, AFAP1, AFDN, AFF1, AFF2, AFF4, AFG2A, AGAP6, AGMO, AGPAT5, AGRN, AGT, AHRR, AIFM2, AKAP12, AKAP7, AKR1B15, AKR1C1, AKR1C2, AKR1C4, ALB, ALDH1A3, ALDH1B1, ALDH1L1, ALKBH7, ALOX5AP, ALS2CL, AMACR, AMBP, AMIGO2, AMOTL2, ANGPTL1, ANK1, ANKMY1, ANKRD35, ANKRD36C, ANKRD50, ANKRD52, ANKRD6, ANKRD61, ANO1, ANPEP, ANXA10, ANXA6, ANXA8L1, ANXA9, AP1G2, AP3B2, AP3M2, AP4E1, APCDD1, APCS, APLN, APLP1, APOBEC2, APOBEC3C, APOBEC3F, APOBEC3G, APOO, ARAP2, ARAP3, AREL1, ARGLU1, ARHGAP23, ARHGAP25, ARHGAP27, ARHGAP8, ARHGEF19, ARHGEF2, ARHGEF26, ARL14, ARMH4, ARRDC3, ARSH, ARSI, ARSL, AS3MT, ASAP1, ASAP2, ASCL1, ASCL2, ASGR1, ASGR2, ASXL2, ATAD3B, ATAD5, ATCAY, ATF7-NPFF, ATG2A, ATG2B, ATOSA, ATP10B, ATP13A2, ATP23, ATP2B3, ATP5F1D, ATP5MC1, ATP5MC3, ATP5MG, ATP5PD, ATP5PF, ATP5PO, ATP6V0A4, ATP8B2, AUNIP, AUTS2, AXL, AZGP1, B2M, B3GALNT1, B3GALT5, B3GAT2, B3GNT7, B3GNT8, B9D1, BACC1, BAMBI, BARX2, BATF2, BATF3, BCL2A1, BCL2L15, BCL9L, BCO1, BDNF, BEND5, BEST1, BGLAP, BICDL1, BICDL2, BID, BIRC3, BLK, BLM, BLVRB, BMP1, BMP2K, BMP4, BMP8A, BMP8B, BMPR1B, BMX, BNC1, BNIP3, BNIP5, BOLA3, BPGM, BPIFB1, BPIFB2, BRCA1, BRF2, BRICD5, BRINP1, BRIP1, BST1, BST2, BTAF1, BTBD16, BTC, BTN3A1, BTN3A2, BTNL9, BTRC, C11orf52, C12orf57, C14orf132, C1QTNF5, C1R, C1S, C1orf105, C1orf116, C2, C20orf144, C21orf58, C2CD2L, C2CD4B, C3, C4A, C4B, C4BPA, C4BPB, C5orf46, C6, C6orf15, C7, C8A, C9orf72, CA12, CA2, CABCOCO1, CABP4, CACNA1E, CACNG8, CALB1, CALCA, CALCB, CALCOCO1, CAMK1, CAMK1D, CANT1, CAPN2, CAPN6, CAPN8, CAPN9, CAPRIN2, CARD16, CARNS1, CASP1, CASP4, CASP7, CASTOR2, CATSPER2, CATSPERG, CATSPERH, CAVIN2, CBLN1, CBR3, CCDC106, CCDC120, CCDC121, CCDC14, CCDC152, CCDC167, CCDC188, CCDC3, CCDC40, CCDC60, CCDC74A, CCDC80, CCDC85A, CCHCR1, CCK, CCL2, CCL28, CCL8, CCN2, CCN4, CCNB3, CCND1, CCNF, CCNL1, CCNL2, CCP110, CCR6, CD22, CD248, CD300A, CD302, CD36, CD40, CD47, CD74, CDC42BPG, CDCA2, CDCA3, CDCA7, CDCA8, CDH11, CDH12, CDH13, CDH17, CDH23, CDK6, CDKL2, CDX2, CEACAM5, CEACAM6, CEACAM8, CEBPD, CENATAC, CENPI, CEP164, CEP170B, CEP85, CERK, CERS4, CES1, CES2, CES4A, CFAP20DC, CFAP43, CFAP44, CFAP68, CFB, CFH, CFHR3, CFI, CFTR, CGN, CHAD, CHCHD10, CHGA, CHML, CHRDL2, CHST11, CHST9, CHTF18, CIAO2A, CIART, CIB2, CIBAR2, CIITA, CIMAP1B, CIMAP3, CIMIP2C, CISD1, CISH, CITED4, CKAP2L, CKB, CKLF, CLCA4, CLCNKA, CLDN10, CLDN14, CLDN3, CLDN8, CLDND2, CLEC2B, CLEC4M, CLIC2, CLIC3, CLIC5, CLIC6, CLMB, CLN3, CLSTN2, CLTA, CLTRN, CLU, CLUL1, CMC4, CMPK2, CNIH3, CNKSR1, CNKSR2, CNN1, CNN3, CNOT6, CNPY2, CNPY3, CNR1, CNTN1, COA3, COA6, COL13A1, COL14A1, COL15A1, COL16A1, COL17A1, COL1A1, COL1A2, COL22A1, COL28A1, COL3A1, COL4A3, COL5A1, COL5A2, COL6A2, COL6A3, COL9A2, COLEC10, COLEC12, COPS7B, COQ9, CORO2A, CORO6, CORO7, COX4I1, COX5A, COX5B, COX6B1, COX6B2, COX6C, COX7A2, COX7B, COX7C, COX8A, COXFA4, COXFA4L3, CP, CPA4, CPB2, CPM, CPNE4, CPQ, CPT1B, CPVL, CR2, CRACDL, CRCT1, CREB3L3, CREBZF, CRIP1, CRIPTO, CRISP2, CRISP3, CRLF2, CRYAB, CRYGS, CSF1, CSGALNACT1, CSNK2B, CST2, CST4, CST6, CTHRC1, CTNND2, CTSC, CTSE, CTSS, CTTN, CTXND1, CX3CL1, CXCL10, CXCL11, CXCL13, CXCL6, CYB5A, CYB5R2, CYBRD1, CYCS, CYGB, CYP1B1, CYP26B1, CYP2C18, CYP2C8, CYP2J2, CYP2S1, CYP2U1, CYP46A1, CYP4F3, CYP4X1, CYP7B1, CYTH2, CYTH3, DAPK1, DAPP1, DBI, DBNDD2, DCBLD2, DCDC2, DCLK1, DCN, DCPS, DCTPP1, DDHD1, DDI2, DDO, DDR2, DDT, DDX17, DDX5, DDX60, DECR1, DEFB1, DENND2A, DENND3, DEPDC1, DEPDC1B, DEPP1, DGKD, DGKE, DGKH, DHRS13, DHRS4L2, DHRS7, DICER1, DISC1, DKK4, DLGAP1, DMPK, DMRTA1, DNA2, DNAAF3, DNAH1, DNAH17, DNAJB13, DNAJC12, DNAJC4, DNAJC6, DNALI1, DNASE1L2, DNM1, DNPH1, DOCK5, DOCK8, DOCK9, DOK5, DOP1B, DPF3, DPH7, DPP4, DPP8, DPYS, DPYSL2, DRD1, DTX1, DUOX1, DUOXA1, DUSP18, DUSP23, DUSP6, DYNLRB2, EBF1, EBLN2, ECH1, ECI1, ECSIT, EDAR, EDNRB, EEA1, EEF1A1, EFR3A, EFR3B, EGFR, EGLN3, EHBP1L1, EIF2A, EIF3K, EIF5A2, ELAPOR1, ELFN2, ELMO1, ELOVL4, ELOVL7, EMB, EME2, EMILIN1, EML6, EMP1, ENGASE, ENO1, ENPP2, ENPP3, ENTPD3, ENTPD4, EPHA1, EPHA10, EPHA2, EPHA4, EPS8L1, EPS8L3, EPSTI1, ERCC1, ERICH5, ESCO2, ESRP2, ESRRA, ESYT3, ETV7, EVI5, EVPL, EXOC6B, EZR, F10, F11, F3, F5, FAAH2, FABP1, FABP5, FAH, FAM111A, FAM131B, FAM131C, FAM151A, FAM162A, FAM174C, FAM177B, FAM227A, FAM227B, FAM229A, FAM229B, FAM3B, FAM3D, FAM47E-STBD1, FAM78B, FAM81A, FAM9C, FAP, FAR1, FAS, FAT1, FAU, FBLN2, FBLN5, FBXO16, FCGR2A, FCHSD1, FDXR, FER, FER1L6, FEZ1, FFAR4, FGD6, FGF18, FGF7, FGFBP1, FGFR1, FGFR2, FGFRL1, FGGY, FGL2, FHIP1B, FHIP2B, FHL1, FHOD3, FIBIN, FILIP1L, FKBP10, FKBP11, FLI1, FLOT2, FLRT1, FLT3LG, FLT4, FMO4, FN1, FN3K, FNBP1, FOLH1, FOXC2, FOXF1, FOXJ2, FOXL1, FRMD3, FRMD4A, FRY, FRZB, FST, FSTL4, FTH1, FTL, FUNDC2, FUT6, FUT7, FXYD2, FXYD6, FXYD6-FXYD2, FYB1, FYRD1, FZD1, GABARAP, GABBR1, GABRA2, GABRB1, GABRE, GADD45G, GAL3ST1, GALK1, GALNT10, GAN, GAS2, GATA5, GATM, GBE1, GBP1, GBP2, GBP4, GC, GCDH, GCNT1, GCNT2, GCSAM, GDAP1, GDF15, GDNF, GDPD4, GEN1, GFER, GFRA1, GGA3, GGT5, GGT6, GIMAP2, GIPR, GJB2, GJB3, GJB4, GKN2, GLB1L2, GLI2, GLIPR1, GLIS3, GLP1R, GLP2R, GLS, GLYATL2, GMDS, GMPR, GNA14, GNG7, GOLGA7B, GOLGA8A, GOLGA8B, GOLT1A, GON7, GPA33, GPAM, GPC2, GPD1, GPD1L, GPR160, GPR176, GPR35, GPR37, GPR83, GPR87, GPRC5A, GPRC5B, GPRIN3, GRAMD4, GREB1L, GREM2, GRID1, GRIN2A, GRIP2, GRK3, GRK5, GSDME, GSE1, GSTM2, GTF3A, GTF3C6, GUCA2A, GUCY1A1, GYPC, H2AC11, H2BC9, HAAO, HABP2, HAO1, HAUS4, HAUS6, HAVCR1, HCK, HCN4, HDAC7, HDAC9, HDDC2, HEPACAM2, HEPH, HERC5, HERC6, HEXD, HGF, HHEX, HHIP, HHLA1, HIGD1B, HINT1, HKDC1, HLA-DOA, HLF, HLTF, HMGA1, HMGA2, HMGCR, HMGCS1, HMMR, HMOX1, HNMT, HOMER2, HOXB2, HP1BP3, HPGD, HPGDS, HR, HRH1, HS3ST5, HS6ST3, HSCB, HSD3B7, HSF2BP, HSPB1, HSPE1, HSPG2, HTATIP2, HTR3A, HUNK, HYAL4, HYCC1, HYCC2, ICAM1, ICAM3, ID1, ID2, ID3, ID4, IDH2, IDNK, IFI16, IFI27, IFI27L1, IFI30, IFI35, IFI44, IFI44L, IFI6, IFIH1, IFIT1, IFIT3, IFIT5, IFITM1, IFITM2, IFITM3, IFNAR2, IFNE, IFNGR1, IFT172, IFT22, IGF2, IGFBP2, IGFBP7, IKBKB, IL11RA, IL15, IL1A, IL1B, IL1R1, IL1RAPL2, IL20RA, IL22RA1, IL23A, IL24, IL27RA, IL32, IL33R, IL36R, IL6, IL7, IMPA2, INA, INCENP, ING5, INHBA, INMT, INSYN1, IQCE, IQCK, IQGAP3, IRAG2, IRF2BPL, IRX2, ISG15, ISG20, ISOC2, ITGA11, ITGA2, ITGA3, ITGA6, ITGB1, ITGB1BP2, ITGB4, ITGB5, ITIH2, ITPK1, ITPRID1, ITPRIP, IYD, JAG1, JMY, JUN, KATNIP, KBTBD3, KCNB1, KCNC3, KCNJ10, KCNJ15, KCNJ16, KCNJ3, KCNJ4, KCNJ8, KCNK13, KCNMA1, KCNV1, KCTD14, KCTD15, KHNYN, KIAA1549L, KIAA1755, KIAA1958, KIF14, KIF18B, KIF20B, KIF23, KIF26A, KIF5A, KIF7, KIRREL1, KISS1, KIT, KIZ, KL, KLF2, KLF7, KLHDC7B, KLHDC8B, KLHL13, KLHL17, KLK10, KLK11, KLK13, KLK6, KLK7, KLKB1, KNL1, KNSTRN, KRT13, KRT15, KRT16, KRT18, KRT23, KRT5, KRT6B, KRT6C, KRT81, KYNU, L3HYPDH, L3MBTL1, L3MBTL4, LAGE3, LAMA5, LAMC3, LAP3, LCN2, LCOR, LDHD, LDLR, LDLRAD4, LENG8, LGALS3, LGALS9, LGI3, LGR4, LHX4, LIF, LILRB3, LIMCH1, LINGO1, LINGO2, LIPC, LIPE, LMO2, LMO7, LMTK1, LNX1, LOC730098, LOX, LOXL4, LPAR1, LPAR5, LPCAT4, LPIN1, LRATD1, LRCH4, LRFN4, LRG1, LRIG1, LRMDA, LRP11, LRP8, LRRC19, LRRC23, LRRC3, LRRC31, LRRC36, LRRC37A, LRRC39, LRRC49, LRRC66, LRRC8A, LRRK1, LRRN4, LSG1, LSM2, LSS, LTB, LTBP1, LTBP3, LTC4S, LTF, LUC7L3, LUZP2, LXN, LY6E, LY6G5B, LY96, LYSMD2, LYZ, MACROD1, MADCAM1, MAF, MAFA, MAGIX, MALL, MAN2C1, MAOA, MAP2K6, MAP3K20, MAP3K3, MAP4K3, MAPK8IP3, MARCHF3, MASP1, MASP2, MB, MBNL2, MBOAT2, MCRIP2, MCTP1, MDM4, MDP1, MEAK7, MED13L, MEF2C, MEGF6, MEI4, MESP1, MEX3A, MFAP5, MGAM2, MGST1, MICAL1, MICAL2, MICOS13, MIDEAS, MILR1, MIMS1, MINDY2, MIS12, MKRN2OS, MLPH, MLXIPL, MMACHC, MMEL1, MMP1, MMP12, MMP2, MMP28, MMP3, MMP7, MMRN2, MOGAT3, MORN2, MORN3, MORN4, MPC2, MPP7, MPRIP, MR1, MRAP2, MRAS, MRLN, MROH6, MROH7, MRPL12, MRPL15, MRPL21, MRPL23, MRPL27, MRPS12, MRPS24, MRTFB, MS4A8, MSANTD3, MSLN, MSRB1, MST1R, MT1F, MT3, MTCL1, MTCL2, MTFP1, MTMR11, MTUS2, MUC1, MUC17, MUC6, MUC7, MUCL3, MX1, MX2, MXRA5, MYB, MYEF2, MYEOV, MYH11, MYH15, MYL9, MYO15B, MYO1A, MYO5C, MYOF, MYOM1, MYRF, MYSM1, MZF1, MZT2B, N4BP2L1, NAA16, NAA80, NACA, NBEAL1, NBEAL2, NBPF3, NCALD, NCAM1, NCAPD3, NCCRP1, NCF4, NCMAP, NCOA7, NDRG2, NDRG4, NDST2, NDUFA1, NDUFA13, NDUFA6, NDUFA8, NDUFAF4, NDUFAF5, NDUFB10, NDUFB11, NDUFB5, NDUFB6, NDUFB7, NDUFC1, NDUFS3, NDUFS4, NECAB3, NEFM, NELL2, NENF, NFAT5, NFATC1, NFATC2IP, NFKBIE, NFKBIZ, NFRKB, NFU1, NHERF4, NHS, NINJ1, NIPAL1, NKTR, NKX3-1, NLRP11, NMB, NME2, NME9, NMI, NMNAT2, NMU, NNAT, NNMT, NOB1, NOP53, NOPCHAP1, NOTCH3, NOX4, NOXO1, NPHP3, NPIPB2, NPIPB4, NPIPB5, NPIPB9, NPL, NPM3, NPTX1, NPTX2, NPY1R, NPY4R2, NR1H4, NR1I2, NRAP, NRBP2, NREP, NRG3, NRIP3, NRN1, NRP2, NT5C3A, NT5DC3, NT5E, NTAN1, NTSR1, NUCB2, NUDT11, NUMBL, NUP210, NUPR1, NUTM1, NUTM2G, NXF1, OAS1, OAS2, OAS3, OBSL1, ODAM, OGA, OGDHL, OGT, OLFM2, OLFML3, ONECUT1, ONECUT2, ONECUT3, OR2C1, OR51E1, OR52B2, OSBPL3, OSBPL6, OSBPL7, OSGIN1, OTC, OTOP3, OTUD3, OXTR, P2RX4, P2RX6, P2RY2, PABPC1L, PACRG, PAFAH1B3, PAK5, PALMD, PAN2, PAPPA, PAPSS2, PAQR6, PARD6B, PARP14, PARP9, PARPBP, PBLD, PCCA, PCDH1, PCDH18, PCDHB10, PCDHB13, PCDHB14, PCDHB15, PCDHB9, PCDHGA1, PCDHGA5, PCDHGA6, PCNT, PCNX3, PCSK6, PCSK9, PDE4A, PDGFA, PDGFD, PDGFRL, PDHA1, PDK3, PDLIM1, PDPN, PDZD7, PDZK1IP1, PDZRN3, PEAR1, PECAM1, PEG3, PELI2, PEMT, PFDN5, PFKFB1, PFN4, PGBD2, PHACTR2, PHACTR3, PHB2, PHETA2, PHEX, PHF11, PHF20L1, PHGR1, PHIP, PHLPP1, PHLPP2, PHYH, PHYHIP, PHYHIPL, PIAS3, PID1, PIERCE1, PIEZO1, PIGL, PIGR, PIGZ, PIH1D2, PIK3C2B, PIKFYVE, PILRB, PIM1, PINLYP, PIP, PIR, PITPNM3, PJVK, PKIG, PKNOX2, PLA1A, PLA2G4C, PLAAT4, PLAAT5, PLAC8, PLAC9, PLBD1, PLCB1, PLCB4, PLCD3, PLCE1, PLCG1, PLCH2, PLCXD1, PLCXD3, PLD6, PLEC, PLEKHA2, PLEKHA4, PLEKHA7, PLEKHG5, PLEKHG7, PLEKHM1, PLEKHM3, PLEKHS1, PLK1, PLK4, PLPPR4, PLXNA2, PLXND1, PMVK, PNCK, PNISR, PNMA1, PNPLA2, POC1A, PODXL, POGZ, POLE, POLR3C, POMK, POSTN, POU6F2, PPA1, PPBP, PPFIA1, PPFIBP1, PPIF, PPIP5K1, PPL, PPP1R12B, PPP1R1B, PPP2R2C, PRCP, PRDM15, PRDX4, PRICKLE2, PRICKLE4, PROM1, PROS1, PROSER3, PROX2, PRPF38B, PRPF39, PRRG1, PRTFDC1, PRTG, PRXL2C, PSAPL1, PSG11, PSG3, PSG7, PSMB10, PSTPIP2, PTCHD4, PTGER4, PTK2B, PTK6, PTN, PTP4A3, PTPA, PTPN13, PTPN14, PTPRN2, PTPRS, PTX3, PVRIG, PWWP3A, PXN, PYROXD2, QPCT, RAB19, RAB38, RAB3B, RAB3IL1, RABGAP1, RABGAP1L, RAET1L, RALGPS2, RANBP2, RAPGEF2, RAPGEF3, RAPGEF5, RAPGEFL1, RARRES1, RARRES2, RASAL2, RASD1, RASL10B, RASSF10, RASSF6, RBM14-RBM4, RBM6, RBP4, RBP5, RCAN1, RCN3, RDH5, REC8, RECQL5, REEP1, REEP4, REG1A, REG3A, REG4, RELB, RELN, RERG, RETREG1, RFXANK, RGCC, RGL3, RGN, RGPD8, RGS11, RGS13, RGS2, RGS5, RHBDF1, RHOBTB3, RHOV, RHPN1, RIC3, RIIAD1, RIMOC1, RIN2, RINL, RLBP1, RLN2, RNASE7, RNASEH2B, RNF183, RNF207, RNF43, RNLS, RNPC3, ROCK1, RORC, RPE65, RPF2, RPL10, RPL10A, RPL12, RPL13, RPL13A, RPL17, RPL18A, RPL19, RPL21, RPL23, RPL24, RPL26, RPL27, RPL27A, RPL3, RPL30, RPL31, RPL32, RPL34, RPL35, RPL35A, RPL36A, RPL37, RPL37A, RPL38, RPL39, RPL41, RPL9, RPLP2, RPS10, RPS11, RPS12, RPS13, RPS14, RPS15A, RPS16, RPS18, RPS19, RPS21, RPS27, RPS27A, RPS28, RPS29, RPS3, RPS3A, RPS4X, RPS5, RPS6, RPS6KL1, RPS7, RPS8, RPS9, RRAGD, RSAD2, RSKR, RSPH3, RSRP1, RTEL1, RTN1, RTN4RL2, RTP4, RUBCN, RUBCNL, RUMY3, RWDD1, S100A4, S100P, S1PR1, S1PR2, S1PR3, SAA1, SAA2, SAA2-SAA4, SACK1A, SAMD5, SAMD9L, SAP25, SATB2, SBK1, SCART1, SCD, SCG3, SCGB2A1, SCGB3A2, SCMH1, SCN1B, SCN8A, SCNN1A, SCPEP1, SCTR, SDK2, SEC14L4, SEC23A, SEC31B, SECTM1, SELENOM, SELENOP, SELP, SEMA3A, SEMA3C, SEMA3F, SEMA4F, SEMA4G, SEMA5A, SEMA6B, SEPTIN6, SERF2, SERPINA3, SERPINA4, SERPINA5, SERPINA6, SERPINB8, SERPINB9, SERPING1, SETBP1, SETMAR, SFTPA2, SFXN3, SFXN4, SGO1, SH2D1B, SH3BGRL, SH3D19, SH3GL2, SH3GLB2, SHC2, SHF, SHISAL2A, SHLD1, SIDT1, SIGLEC15, SIN3B, SIRT4, SKA1, SKI, SKIL, SKP2, SLAMF7, SLC10A2, SLC12A6, SLC14A1, SLC15A1, SLC15A2, SLC15A3, SLC16A1, SLC16A11, SLC16A4, SLC16A5, SLC17A1, SLC17A7, SLC19A3, SLC22A9, SLC24A3, SLC25A24, SLC25A27, SLC25A36, SLC25A6, SLC26A6, SLC26A8, SLC28A1, SLC29A1, SLC29A3, SLC2A3, SLC2A6, SLC38A2, SLC38A5, SLC39A8, SLC43A3, SLC45A1, SLC45A4, SLC48A1, SLC5A1, SLC5A3, SLC5A5, SLC6A1, SLC8A2, SLCO2B1, SLCO3A1, SLCO5A1, SMAD3, SMAD6, SMAD7, SMC1B, SMC4, SMCHD1, SMCO4, SMIM1, SMIM10, SMIM26, SMIM5, SMPD3, SNRPN, SNTB2, SNX16, SNX22, SNX3, SOCS1, SOD3, SORBS3, SORCS2, SORD, SOS1, SOX12, SOX13, SOX17, SOX2, SP110, SPAG17, SPAG6, SPARC, SPATA46, SPC25, SPDL1, SPIB, SPIN2A, SPINK1, SPINK13, SPINK4, SPMIP4, SPMIP6, SPNS3, SPOCD1, SPOCK2, SPON2, SPP1, SPR, SPRED3, SPTB, SQSTM1, SRD5A3, SREBF1, SRPX2, SRRM2, SRSF12, SRSF5, SSBP2, SSC4D, SST, SSTR2, SSTR5, ST3GAL1, ST3GAL2, ST3GAL5, ST3GAL6, ST6GAL2, ST6GALNAC1, ST6GALNAC3, ST8SIA1, STAG3, STARD13, STARD9, STBD1, STEAP1, STIMATE-MUSTN1, STK10, STK17B, STK32A, STK32B, STK36, STMN2, STOM, STON2, STRIP2, STX16, STX17, STX19, STX8, STXBP6, SUGCT, SUGP2, SULT1A3, SULT1C4, SULT2B1, SUSD4, SVBP, SVOPL, SYNE3, SYNGR1, SYNPR, SYT1, SYT9, TAB3, TACC1, TAF4B, TAGLN, TAOK1, TASOR2, TATDN1, TBC1D10C, TBC1D24, TBC1D3B, TBX18, TBX3, TCEA3, TCF15, TCF21, TCN1, TCN2, TDRD6, TEAD1, TECPR1, TEK, TEPSIN, TERB1, TEX9, TFF2, TFF3, TFPI2, TFPT, TGFA, TGFB1I1, TGM1, THAP4, THOC2, TIA1, TIAM1, TICRR, TIFA, TIMM9, TIMP1, TIMP2, TIMP3, TIMP4, TINAG, TINAGL1, TLE1, TLE2, TLE3, TLR1, TLR2, TLR3, TLR4, TM6SF2, TM7SF2, TMC7, TMCC3, TMEFF2, TMEM100, TMEM116, TMEM117, TMEM126A, TMEM139, TMEM141, TMEM14C, TMEM150B, TMEM150C, TMEM151A, TMEM169, TMEM171, TMEM176A, TMEM176B, TMEM178A, TMEM178B, TMEM184B, TMEM213, TMEM245, TMEM266, TMEM37, TMEM38A, TMEM41B, TMEM45A, TMEM82, TMEM86B, TMEM98, TMOD1, TMPPE, TMSB15C, TMSB4X, TMTC3, TMX4, TNFAIP3, TNFRSF11B, TNFRSF25, TNFRSF9, TNFSF10, TNFSF11, TNFSF12, TNFSF13, TNFSF15, TNK2, TNNI2, TNRC18, TNS4, TOM1L2, TOMM22, TOMM7, TOP3B, TP53INP2, TP73, TPD52L1, TPT1, TRAK1, TRAM2, TRAPPC14, TRAPPC2B, TREH, TRIB2, TRIL, TRIM22, TRIM31, TRIM41, TRIM62, TRIM69, TRIM7, TRIM73, TRIP6, TRNP1, TRPC1, TRPM4, TRPM8, TRPV2, TRPV4, TSGA10, TSHZ3, TSPAN10, TSPAN14, TSPAN19, TSPAN33, TSPAN6, TSSK4, TTC13, TTC39A, TTC39C, TTC7A, TTLL10, TTLL2, TTLL6, TTR, TUBA8, TUBB2B, TWIST1, TXK, TXNDC15, TYMP, UACA, UBAP1L, UBD, UBE2E2, UBE2L6, UBE2QL1, UBE3D, UBN2, UBR3, UCP2, UFC1, UGT1A10, UGT1A6, UGT2A3, UGT8, UHRF2, ULK1, UNC13A, UNC5A, UNC5B, UNC5C, UPK1B, UPK3B, UQCR11, UQCRB, UQCRH, USE1, USP18, USP2, USP35, USP44, USP45, USP50, UST, UVSSA, UXT, VAMP1, VANGL1, VASH1, VAV3, VCAM1, VCAN, VEGFB, VEPH1, VGLL3, VIL1, VILL, VIM, VIPR1, VKORC1, VMAC, VNN2, VPS13A, VSIG10L, VSIR, VSNL1, VSTM5, VTCN1, VWA2, VXN, WDR37, WDR47, WDR62, WDR91, WFDC2, WIF1, WLS, WNT10A, WNT10B, WNT16, WNT5A, WNT7A, WSB1, WSCD1, WWC3, XBP1, XDH, XRCC2, XRCC3, XRCC4, XYLT1, YBEY, YIF1B, YJEFN3, YTHDC2, ZBED2, ZBED6, ZBTB20, ZBTB49, ZBTB7C, ZBTB8B, ZC3H12B, ZDHHC1, ZDHHC17, ZDHHC20, ZFC3H1, ZFHX2, ZGRF1, ZMIZ1, ZNF101, ZNF169, ZNF185, ZNF219, ZNF224, ZNF239, ZNF273, ZNF277, ZNF32, ZNF358, ZNF415, ZNF440, ZNF442, ZNF449, ZNF451, ZNF454, ZNF483, ZNF486, ZNF488, ZNF506, ZNF518A, ZNF524, ZNF581, ZNF585A, ZNF593, ZNF593OS, ZNF618, ZNF662, ZNF669, ZNF684, ZNF692, ZNF697, ZNF740, ZNF772, ZNF836, ZNF93, ZPLD1, ZSWIM3, ZSWIM4
Column: HEP-73-247-s012.xlsx-IHBD_CHIR_vs_IHBD_NO_CHIR-ENSG_ID
Caption: both IHBD_NO CHIR and EHBD organoids compared to IHBD_CHIR organoids (Fig. 7C; Supporting File **S9**)  File S9  Click here for additional data file

Paper: PMC8641381 (part 4 of 6)
